Source: Rummagene, which extracts columns of genes from supplementary tables. Genes are given as human symbols even where the study used another organism, and not in the table's order.

Genes (7): PER1, CRY1, CRY2, NPAS2, PER2, CLOCK, BMAL1
Column: 44323_2025_68_MOESM1_ESM.pdf-5-Unnamed_0

Paper: PMC12864027
